Source: Rummagene, which extracts columns of genes from supplementary tables. Genes are given as human symbols even where the study used another organism, and not in the table's order.

Genes (6): CST2, F5, OCLN, RAB27A, TBX1, VGLL3
Column: ijms-24-02418.nxml--Gene_ID
Caption: sequences of primers used to validate markers based on mRNA expression are shown in **Table 7**  Primer sequences for detection of marker gene expression by qPCRHPRT1F5PCAT4OCLNRAB27ATBX1CST2VGLL3

Paper: PMC9916851
